Paper: PMC12843733
Source: Rummagene, which extracts columns of genes from supplementary tables. Genes are given as human symbols even where the study used another organism, and not in the table's order.

Column: metabolites-16-00058.nxml-Table_1-Unnamed_0
Genes (8): BDNF, CDNF, CNTF, GDNF, MANF, NGF, NTF3, NTF4

Column: metabolites-16-00058.nxml-Table_2-Neurotrophic_Factors
Genes (7): BDNF, CDNF, CNTF, MANF, MITF, NGF, NTF3
